Paper: PMC7034395
Gene lists read by software from the paper's tables and supplementary files (Rummagene). Names were converted to human gene symbols, whatever the organism studied; row order is not kept.

Column: v1.xml-Table_3-Gene_segment
Genes (14): BDNF PTPRG FES RAG2 ADORA3 ATP7A GHR FBN1 RASA2 APOB PNOC CHRNA1 APP PLP1
